Gene lists read by software from the paper's tables and supplementary files (Rummagene). Names were converted to human gene symbols, whatever the organism studied; row order is not kept.

Genes (1854): AAMP AARS1 AASDHPPT ABCA8 ABTB2 ACAA1 ACADVL ACP1 ACTB ACTG1 ACTN2 ACTR10 ACYP2 ADAMTS8 ADAMTSL1 ADGRB3 ADH5 ADIPOR2 ADNP ADO ADRM1 AFF3 AFMID AGAP1 AGBL5 AGPAT1 AGPAT4 AGTPBP1 AHI1 AHSA1 AIG1 AIP AK2 AK5 AK6 AKAP11 AKAP19 AKAP6 AKR1A1 AKR1B1 AKR7A2 AKTIP ALDOA AMBRA1 AMER2 AMFR ANAPC11 ANAPC13 ANAPC16 ANGPT2 ANK2 ANK3 ANKIB1 ANKRA2 ANKRD11 ANKRD18A ANKRD37 ANKS1B ANKUB1 ANLN ANO4 ANP32B ANXA4 ANXA7 AOAH AP2S1 AP4M1 AP5M1 APBB2 APEX1 APH1A APIP APLP1 APLP2 APOD APOO APP ARF1 ARF5 ARG2 ARHGAP12 ARHGAP22 ARHGAP23 ARHGAP6 ARHGDIA ARHGEF3 ARID4B ARL1 ARL2BP ARL4A ARL5A ARL6IP4 ARL6IP5 ARL8A ARLN ARMC9 ARMCX1 ARPC1A ARPC3 ARPC5 ARPC5L ARPP19 ARPP21 ARV1 ASAH1 ASH1L ASNSD1 ASPA ASTN2 ATF4 ATF6B ATG16L2 ATG3 ATOX1 ATP10B ATP1A1 ATP1B1 ATP5F1A ATP5F1B ATP5F1D ATP5F1E ATP5IF1 ATP5MC1 ATP5MC2 ATP5MC3 ATP5ME ATP5MG ATP5MJ ATP5MK ATP5PB ATP5PD ATP5PF ATP6AP1 ATP6AP2 ATP6V0B ATP6V0E1 ATP6V0E2 ATP6V1E1 ATP6V1F ATP6V1G1 ATP8A1 ATP8B1 ATP9B ATRAID ATXN1 ATXN2 AUP1 AURKAIP1 AUTS2 AVPI1 AZI2 B2M BABAM2 BAD BAG1 BAIAP2L1 BAIAP2L2 BANF1 BANK1 BAX BAZ2B BBLN BCAP31 BCAS1 BCAS3 BCL2L14 BEX1 BEX2 BEX3 BEX4 BIRC2 BIRC6 BLOC1S4 BLVRB BNIP3 BNIP3L BOK BOLA3 BPTF BRF1 BRIX1 BRK1 BRMS1L BTF3 BTG1 BUB3 BUD31 BZW1 C10orf90 C11orf58 C11orf68 C12orf57 C15orf61 C19orf53 C1QBP C1orf122 C1orf52 C2orf69 C8orf34 C9orf78 CA2 CACNA2D1 CACNB2 CACYBP CALD1 CALM1 CALM3 CALR CALU CAMK2N1 CAMLG CAMSAP1 CANX CAP1 CAPN3 CAPNS1 CAPZA2 CARNS1 CBR1 CCDC12 CCDC124 CCDC47 CCDC85B CCDC88A CCDC90B CCND3 CCNI CCNY CCPG1 CCT3 CCT4 CCT5 CCT6A CCT7 CD22 CD2BP2 CD59 CD63 CD81 CD9 CDC14B CDC50A CDH11 CDH12 CDH4 CDIPT CDK18 CDK2AP2 CDKL2 CDKN1B CECR2 CENPT CENPV CEP57 CERCAM CES4A CETN2 CFAP97 CFL1 CFL2 CGGBP1 CHCHD1 CHCHD2 CHCHD3 CHID1 CHKA CHMP2A CHMP2B CHMP5 CHN2 CHORDC1 CHRM5 CHURC1-FNTB CIAO2B CINP CISD2 CKB CLASP1 CLASP2 CLCN3 CLCN4 CLDN11 CLDND1 CLIP2 CLN8 CLOCK CLPTM1L CLTA CLTB CLTC CLU CNBP CNDP1 CNDP2 CNIH4 CNKSR3 CNN3 CNOT7 CNP CNPY3 CNTNAP4 COA3 COA5 COBL COL16A1 COL4A5 COMMD6 COMT COPA COPE COPS6 COPS7A COPS8 COPS9 COPZ1 CORO2B COX17 COX4I1 COX5A COX5B COX6B1 COX6C COX7A2 COX7A2L COX7B COX7C COXFA4 CPEB1 CREB3 CREG1 CRLF3 CRTC3 CRYAB CRYBG3 CSDE1 CSMD3 CSRP1 CSTB CTNNA1 CTNNA3 CTSF CTSL CUEDC2 CUTA CWC15 CXorf38 CYB5A CYB5R3 CYC1 CYCS CYFIP1 CYSTM1 DAAM2 DACT3 DAD1 DAPK1 DAPK2 DAZAP2 DBI DCAF7 DCK DCTN2 DCTN3 DCTN6 DCXR DDA1 DDIT3 DDIT4 DDR1 DDRGK1 DDT DDX1 DDX21 DDX3X DDX49 DDX5 DEDD2 DEGS1 DEK DEMA1 DENND11 DENND1B DEXI DHCR24 DHRS4L2 DHRS7 DHTKD1 DHX9 DIP2B DIP2C DLC1 DLG1 DLG2 DMAC1 DMAC2 DMAP1 DMD DNAAF2 DNAAF9 DNAH11 DNAJA1 DNAJB1 DNAJB6 DNAJC12 DNAJC19 DNAJC6 DNAJC8 DNER DNM2 DNM3 DNMT3A DOCK10 DOCK2 DOCK3 DOCK4 DOCK5 DOCK9 DOHH DPF2 DPH6 DPM3 DPP6 DPYD DPYSL2 DPYSL5 DRAP1 DRC2 DSCAML1 DST DSTN DTNA DTNB DUSP1 DUSP26 DUT DYM DYNC1I2 DYNLL1 DYNLRB1 DYNLT1 EBAG9 EBNA1BP2 ECH1 ECHS1 EDC3 EDF1 EEF1A1 EEF1B2 EEF1D EEF2 EEPD1 EFCAB14 EFHD1 EI24 EID1 EIF1 EIF1AX EIF1B EIF2B1 EIF2B5 EIF2S2 EIF3D EIF3E EIF3F EIF3G EIF3I EIF3K EIF4A1 EIF4A2 EIF4B EIF4G2 EIF4G3 EIF4H EIF5 EIF5A ELAPOR2 ELL2 ELMO1 ELOB ELOC ELOF1 ELOVL6 ELP5 ELP6 EMC1 EMC10 EMC2 EMC4 EMC6 EMC7 EML2 ENO1 ENO4 ENOPH1 ENOSF1 ENOX1 ENPP2 ENY2 EPB41L2 EPB42 EPHB2 EPN2 ERH ERMN ERP29 ESD ESRRG ETFB ETFRF1 ETV5 EVA1C EXOC6B FA2H FAABTP FAAP20 FADS1 FAF1 FAIM2 FAM120C FAM171A1 FAM174C FAM184B FAM193A FAM199X FAM221A FAM227A FAM89B FAM8A1 FARP2 FASN FASTKD4 FAU FAXDC2 FBF1 FBN1 FBXL2 FBXO2 FBXO3 FBXO44 FBXO7 FCHO1 FCHSD2 FDFT1 FEM1B FEM1C FEZ1 FGD4 FGFR1OP2 FGFR2 FHIT FILIP1L FIRRM FIS1 FKBP2 FKBP4 FKBP8 FMN1 FMNL2 FN1 FNBP1 FNTA FOLH1 FOXN2 FRG1 FRMD4B FRMD5 FSCN1 FTCDNL1 FTH1 FTL FTO FUNDC2 FUT8 FYRD1 FYTTD1 GAB2 GABARAPL2 GABPB2 GABRG3 GADD45GIP1 GAMT GAPDH GAREM1 GARNL3 GAS7 GATM GCA GCSH GDE1 GDI1 GDI2 GET1 GET3 GFPT2 GGACT GLDN GLO1 GLTP GLUL GNAI1 GNAL GNG7 GNL3 GOLGA4 GOLGA7 GORASP2 GOT1 GPATCH11 GPHN GPI GPM6B GPR173 GPR180 GPR37 GPR75-ASB3 GPRC5B GPX4 GRB14 GRB2 GREB1L GRHPR GRID1 GRIN3A GRPEL1 GRSF1 GSN GSTK1 GSTO1 GSTP1 GTF2A1 GTF2A2 GTF2H5 GTF2IRD1 GTF3A GTF3C6 GUK1 H2AX H2AZ1 H2AZ2 H3-3B H4C3 HACD3 HAX1 HCFC1R1 HDAC2 HDDC2 HDGF HEATR4 HEBP1 HECW2 HEPACAM HEPN1 HERPUD1 HEXIM1 HINT1 HIP1 HIP1R HIVEP3 HLA-A HLA-C HMGB1 HMGN2 HMGN3 HMOX2 HNMT HNRNPA1 HNRNPA2B1 HNRNPC HNRNPDL HNRNPF HNRNPH1 HNRNPH2 HNRNPH3 HNRNPK HNRNPL HNRNPM HNRNPR HOOK2 HOOK3 HPS1 HS3ST5 HSBP1 HSD17B4 HSD17B7 HSP90AA1 HSP90AB1 HSP90B1 HSPA1A HSPA1B HSPA2 HSPA5 HSPA8 HSPB1 HSPD1 HSPH1 HTATIP2 HTATSF1 HTRA1 HYDIN IDH3A IDI1 IFIT3 IFNGR2 IFRD1 IFT57 IFTAP IGSF8 IL1RAPL1 ILF2 IMP3 IMP4 ING4 INPP1 INTU INVS IQCJ-SCHIP1 IQCK IQGAP1 IRF2BP2 IRS2 ISCU ISOC2 ITGA2 ITGAE ITGAV ITGB1 ITM2B ITM2C ITPK1 ITPR2 IWS1 JADE2 JAZF1 JMJD1C JMJD6 JOSD2 JTB KARS1 KAT5 KAT7 KBTBD3 KBTBD6 KBTBD7 KCNH8 KCNJ10 KCNK1 KCTD7 KCTD8 KDM4C KDM5B KDSR KEAP1 KIAA0232 KIAA1143 KIAA2013 KIF13A KIF1B KIF5C KLF3 KLHDC2 KLHL28 KLHL32 KLHL4 KLHL9 KMT2C KNOP1 KPNB1 KRAS KRT10 L3MBTL4 LAMB1 LAMP1 LAMP2 LAMTOR1 LAMTOR4 LAMTOR5 LANCL1 LAPTM4A LAPTM4B LARP6 LARP7 LDB3 LDHB LDLRAD3 LDLRAD4 LDOC1 LEPROTL1 LHPP LIMCH1 LIN7C LINGO1 LIPA LMAN2 LMF1 LMTK1 LNPK LPGAT1 LPIN2 LPP LRCH3 LRP2 LRP4 LRPAP1 LRRC4B LRRC9 LRRTM3 LSAMP LSM1 LSM10 LSM2 LSM3 LSM4 LSM5 LSM7 LSS LTA4H LTAP1 LUC7L3 MACROD1 MACROH2A2 MAF1 MAG MAGED2 MAGEF1 MAGEH1 MAGI1 MAGI2 MAGOH MAK MAL MAMDC2 MAML2 MAN2A1 MAP1LC3B MAP4 MAP4K4 MAP6D1 MAP7 MARCKSL1 MARK3 MAT2B MBP MCM3AP MCRIP1 MCRS1 MCUR1 MDGA2 MDH1 MDH2 MDM2 MEA1 MEAF6 MECOM MED19 MED27 MED29 MED31 MED4 MEIS1 MEIS2 METTL21A METTL26 METTL3 MFAP1 MFF MFSD11 MGAT5 MGST3 MICAL3 MICOS13 MID1IP1 MIEN1 MIGA1 MITD1 MLF2 MMAB MMP24 MOB4 MOBP MOG MORF4L1 MORF4L2 MOSPD2 MPC1 MPC2 MPDU1 MPLKIP MRFAP1 MRI1 MRPL18 MRPL20 MRPL22 MRPL24 MRPL34 MRPL36 MRPL4 MRPL40 MRPL41 MRPL43 MRPL47 MRPL51 MRPL55 MRPL57 MRPL9 MRPS10 MRPS11 MRPS18B MRPS18C MRPS2 MRPS23 MRPS26 MRPS30 MRPS34 MRPS35 MRPS6 MRPS7 MRTFA MSH6 MSMO1 MT2A MT3 MTCH1 MTDH MTLN MTMR4 MTMR7 MTX3 MVB12B MYDGF MYL12B MYL6 MYL6B MYLK MYO10 MYO1D MYO1E MYO5A MYO9B MZT2B NAA20 NAA38 NAA60 NAALADL2 NABP2 NACA NACA2 NACAD NACC2 NALCN NAPA NARS1 NAV2 NAXE NBDY NBEAL1 NBPF1 NBPF3 NCBP2AS2 NCKAP5 NCOA4 NDN NDRG1 NDRG2 NDUFA1 NDUFA12 NDUFA2 NDUFA5 NDUFA8 NDUFAB1 NDUFAF3 NDUFAF4 NDUFAF8 NDUFB1 NDUFB10 NDUFB11 NDUFB2 NDUFB3 NDUFB4 NDUFB5 NDUFB6 NDUFB7 NDUFB9 NDUFC1 NDUFS3 NDUFS6 NDUFS7 NDUFS8 NDUFV1 NDUFV2 NEGR1 NEK9 NENF NFKBIA NGDN NHP2 NHSL2 NICOL1 NIPAL3 NKAIN1 NKAIN2 NLK NME3 NOL7 NOP10 NOP56 NOSIP NPAS3 NPM1 NPTX2 NRDC NRG1 NRXN3 NT5C3B NTM NUB1 NUBP2 NUCB1 NUDC NUDCD2 NUDT14 NUDT16L1 NUDT9 NUP210L NUP54 OAZ2 OCIAD1 OLIG1 OMG OOEP OPALIN OR2L13 ORMDL1 OSBP2 OST4 P4HB PA2G4 PACS2 PADI2 PAF1 PAIP1 PALLD PAPOLA PAQR4 PARD3B PARK7 PARP1 PAXX PBX3 PCBD1 PCBP1 PCDH10 PCDH9 PCMT1 PCNP PCSK1N PCSK6 PDAP1 PDE12 PDE1A PDE4B PDE4D PDE5A PDE6B PDE8A PDHB PDIA2 PDIA6 PDK1 PDK4 PDP2 PDXDC1 PEA15 PEBP1 PES1 PEX16 PFDN1 PFDN2 PFDN4 PFDN5 PFDN6 PFN1 PGAM1 PGRMC1 PHACTR1 PHACTR4 PHAX PHB1 PHLDA3 PHLDB1 PHLPP1 PIEZO2 PIGC PIGH PIGP PIGT PIK3C2B PIM3 PIN1 PIP4K2C PIP4P1 PIP4P2 PITHD1 PJA2 PKD2 PKP4 PLA2G4C PLAAT3 PLCL1 PLD1 PLD5 PLEKHA6 PLEKHA7 PLEKHB1 PLEKHB2 PLEKHG1 PLEKHH1 PLEKHH2 PLEKHJ1 PLLP PLP1 PLPBP PLPPR1 PMP22 PMPCB PMVK PNKD PNPLA2 PNPLA8 PNPT1 PNRC1 POGK POGZ POLD2 POLE3 POLE4 POLR1D POLR2C POLR2D POLR2E POLR2F POLR2I POLR2J POLR2K POLR3H POMP PON2 POP7 PPA1 PPDPF PPIA PPIB PPID PPM1G PPM1K PPP1CC PPP1R12B PPP1R14A PPP1R16B PPP2R2B PPP2R2C PPP2R3A PPP6R2 PRADC1 PRAF2 PRCP PRDM8 PRDX1 PRDX3 PRDX5 PRDX6 PRELID1 PRKAA1 PRKAR1A PRKN PRMT1 PRMT9 PRNP PROX1 PRPSAP2 PRR13 PRR5L PSAP PSAT1 PSD3 PSEN1 PSMA4 PSMA7 PSMB1 PSMB2 PSMB3 PSMB5 PSMB6 PSMB7 PSMC3 PSMC4 PSMC5 PSMD13 PSMD4 PSMD6 PSMD7 PSMD8 PSRC1 PTBP1 PTBP2 PTEN PTGDS PTGES3 PTGR1 PTK2 PTMA PTN PTP4A1 PTPRD PTPRF PTPRK PTTG1IP PUF60 PXK PYGL PYURF QDPR QKI QSOX2 QTMAN R3HDM2 RAB11A RAB11B RAB11FIP3 RAB14 RAB33A RAB3IP RAB5B RAB5IF RAB7A RAB9A RABAC1 RAC1 RACK1 RAD21 RAD23A RALA RALBP1 RAMP1 RAN RANBP1 RANBP2 RAP2A RAPH1 RARS1 RASGRF1 RASGRF2 RBFOX1 RBIS RBM17 RBM25 RBM45 RBM6 RBM8A RBX1 RCBTB1 RCN2 RDH14 RDX REEP3 REEP5 RELN REPS2 RER1 RERE RETREG2 REX1BD RGCC RGMB RGN RHEB RHOA RHOB RHOBTB3 RHOU RIDA RILPL1 RIN2 RNASE1 RNASEH2C RNF11 RNF115 RNF126 RNF13 RNF141 RNF167 RNF20 RNF220 RNF44 RNF5 RNF6 RNF7 RNH1 RNPS1 RO60 ROBO1 ROGDI RPE RPF1 RPIA RPL10 RPL10A RPL11 RPL12 RPL13 RPL13A RPL14 RPL15 RPL18 RPL18A RPL19 RPL21 RPL22 RPL23 RPL23A RPL24 RPL26L1 RPL27 RPL27A RPL28 RPL29 RPL3 RPL30 RPL31 RPL32 RPL34 RPL35 RPL35A RPL36 RPL36AL RPL37 RPL37A RPL38 RPL4 RPL41 RPL5 RPL6 RPL7 RPL7A RPL7L1 RPL8 RPLP0 RPLP1 RPLP2 RPN1 RPS11 RPS12 RPS13 RPS14 RPS15 RPS15A RPS16 RPS17 RPS18 RPS19 RPS19BP1 RPS2 RPS20 RPS23 RPS24 RPS25 RPS26 RPS27 RPS27A RPS27L RPS28 RPS29 RPS3 RPS3A RPS4X RPS5 RPS6 RPS6KA2 RPS7 RPS8 RPS9 RPSA RPUSD3 RRAGA RSL24D1 RTCB RTL8A RTL8C RTN3 RTRAF RUFY2 RUVBL1 RXYLT1 RYR2 S100A6 S100B S100PBP SAC3D1 SAMD12 SAMD4A SAMD4B SAP18 SAR1B SARAF SASH1 SAT1 SAT2 SBDS SC5D SCAF8 SCAMP2 SCAMP3 SCAND1 SCAP SCAPER SCD SCFD2 SCLT1 SCNM1 SCOC SCRG1 SCRN3 SDCCAG8 SDF2 SDR39U1 SEC11C SEC13 SEC14L5 SEC22C SEC61B SEC61G SEC62 SECISBP2 SELENOI SELENOK SELENOM SELENOP SELENOS SELENOT SELENOW SEMA3B SEMA3C SEMA3E SEMA4D SERBP1 SERF2 SERINC1 SERINC3 SERINC5 SERPINB6 SET SETD4 SF1 SF3A1 SF3B1 SF3B2 SF3B5 SF3B6 SFT2D1 SGCB SGCZ SGIP1 SGPL1 SH3BGRL SH3BGRL3 SH3D19 SH3GL3 SH3PXD2A SH3RF1 SH3TC2 SHARPIN SHC4 SHISA4 SHROOM4 SIAE SIK3 SIPA1L3 SIRT2 SIRT3 SIRT6 SIVA1 SKP1 SLC13A3 SLC22A15 SLC22A17 SLC24A2 SLC25A13 SLC25A27 SLC25A29 SLC25A3 SLC25A39 SLC25A4 SLC25A44 SLC25A5 SLC25A6 SLC27A1 SLC35A5 SLC35B1 SLC35D2 SLC35E2B SLC35F1 SLC38A1 SLC38A2 SLC39A11 SLC39A6 SLC47A1 SLC48A1 SLC4A8 SLC5A11 SLC66A2 SLC6A1 SLC75A1 SLC7A14 SLC9A6 SLC9A9 SLC9B2 SLCO1A2 SLCO3A1 SLF2 SLIT2 SLITRK1 SMARCA5 SMC3 SMDT1 SMG6 SMIM14 SMIM29 SMOC1 SMPD1 SMU1 SMURF1 SNAPC5 SNAPIN SNRNP25 SNRNP48 SNRPB SNRPB2 SNRPC SNRPD1 SNRPD2 SNRPE SNRPF SNRPG SNTG2 SNU13 SNW1 SNX17 SNX29 SNX3 SOBP SOCS5 SOD1 SORL1 SOWAHA SOX10 SPCS1 SPCS2 SPDYE1 SPDYE2 SPDYE3 SPDYE5 SPG21 SPHK2 SPMIP2 SPOCK3 SPP1 SPRY2 SQLE SQSTM1 SRCIN1 SRGAP3 SRI SRP14 SRP9 SRSF10 SRSF2 SRSF3 SRSF5 SRSF7 SRSF8 SRSF9 SSB SSH2 SSNA1 SSR1 SSR2 SSR4 SSU72 ST13 ST18 ST3GAL6 ST8SIA1 STARD9 STIP1 STMN1 STMN4 STOML2 STRN STT3B STX10 SUB1 SUCLA2 SUCLG1 SUMO1 SUMO2 SUN2 SUPT4H1 SUPT5H SVEP1 SVIP SYF2 SYNC SYNDIG1 SYNJ2 SYT11 SZRD1 TAF12 TAF7 TALDO1 TBC1D12 TBCA TBCB TBCC TBL1X TBPL1 TCEA2 TCEAL1 TCEAL3 TCEAL4 TCEAL7 TCEAL8 TCEAL9 TCERG1 TCERG1L TCP1 TECPR2 TECR TESK2 TET3 TEX264 TEX9 TF TFAM TFCP2 TGOLN2 THAP7 THBS4 THRA TIAL1 TIMM13 TIMM17A TIMM17B TIMM22 TIMM23B TIMM8B TIMMDC1 TJP1 TKT TLN2 TM2D3 TM9SF2 TMA7 TMBIM6 TMCO1 TMED2 TMED4 TMED5 TMED9 TMEFF2 TMEM106B TMEM117 TMEM126A TMEM134 TMEM147 TMEM151A TMEM165 TMEM167A TMEM179B TMEM208 TMEM219 TMEM243 TMEM258 TMEM50A TMEM59 TMEM60 TMEM63A TMEM69 TMEM9 TMEM9B TMSB10 TMSB4X TMT1A TMTC2 TOM1L1 TOM1L2 TOMM20 TOMM7 TOMM70 TOX4 TP53TG5 TPD52L1 TPI1 TPP1 TPPP TPRKB TPT1 TRAM1 TRAPPC1 TRAPPC10 TRAPPC2L TRAPPC3 TRAPPC4 TRAPPC9 TRIM13 TRIM2 TRIM35 TRIR TRMT10B TRMT112 TRPC4AP TRPC5 TSC22D1 TSC22D4 TSLIG3C TSN TSPAN3 TSPAN5 TSSC4 TTC1 TTC7A TTC9C TTLL11 TTLL5 TTLL7 TTPAL TTYH1 TUBA1A TUBA1B TUBB TUBB4A TUFM TUT7 TXN TXN2 TXNIP TXNRD1 TYW3 UBA1 UBA3 UBA52 UBA6 UBAP1L UBB UBC UBE2B UBE2D3 UBE2E2 UBE2J1 UBE2K UBE2L3 UBE2R2 UBL5 UBR7 UBXN1 UCHL1 UFC1 UFL1 UFM1 UNC50 UNC5C UNC79 UQCC3 UQCC6 UQCR10 UQCRB UQCRC1 UQCRFS1 UQCRH UQCRHL UQCRQ URM1 UROD USP11 USP28 USP31 UVRAG VAPA VBP1 VCP VDAC2 VEZF1 VMA12 VMA22 VPS26A VPS28 VPS29 VPS4A VPS72 VRK2 VSTM2B VXN WBP2 WDR13 WDR37 WDR54 WSB1 XBP1 XPO1 XPO5 XRCC6 YBX1 YIF1B YIPF2 YIPF3 YIPF6 YWHAB YWHAE YWHAQ ZBED11 ZBED8L ZDHHC14 ZDHHC20 ZEB2 ZFAND1 ZFAND3 ZFHX2 ZFPM2 ZFYVE16 ZKSCAN1 ZMAT1 ZMAT2 ZNF189 ZNF213 ZNF224 ZNF248 ZNF280D ZNF281 ZNF302 ZNF32 ZNF358 ZNF507 ZNF536 ZNF565 ZNF595 ZNF638 ZNF682 ZNF704 ZNF706 ZNF830 ZNF90 ZNHIT1 ZNHIT3 ZNRF1 ZSCAN23 ZSWIM6
Column: Table_1.xlsx-Table_S18_AD-Oligo-Table_S18_The_hdWGCNA_subnetwork_of_AD_Oligodendrocytes; Table_1.xlsx-Table_S18_AD-Oligo-Unnamed_1

Genes (20): APOD CDK18 CNP CRYAB DOCK10 EIF1 ENPP2 FTH1 FTL MAP7 MARCKSL1 MOBP PCSK6 PDE8A PLP1 PTMA SLC5A11 SYNJ2 TMEM165 TUBA1A
Column: Table_1.xlsx-Table_S18_AD-Oligo-Unnamed_9

Genes (2361): AAK1 AAMP ABCF2 ABHD12 ABHD13 ABHD17C ABHD18 ABHD2 ABITRAM ACAA1 ACADM ACADVL ACAP3 ACAT1 ACAT2 ACOT8 ACP1 ACSL3 ACSS3 ACTB ACTG1 ACTL6B ACTN2 ACTR1A ACTR2 ACTR3 ACYP1 ADAM22 ADAMTS17 ADCY2 ADGRB3 ADGRL1 ADGRL2 ADGRL3 ADISSP ADNP ADORA1 ADPRS ADRM1 AFDN AGAP4 AGBL5 AGGF1 AGO4 AHCTF1 AHSA1 AK1 AK2 AK3 AK6 AKAP19 AKAP6 AKIRIN1 AKR1B1 AKR1E2 ALCAM ALDH1A2 ALDH2 ALDH7A1 ALDOA ALG14 ALG5 ALKBH1 ALKBH5 AMBRA1 ANAPC11 ANAPC13 ANAPC16 ANAPC7 ANGPT2 ANGPTL1 ANK1 ANK2 ANKAR ANKRD11 ANKRD16 ANKRD30BL ANKRD36B ANKRD36C ANKRD46 ANKS1B ANKUB1 ANKZF1 ANO4 ANP32A ANXA6 AOAH AP1S1 AP1S2 AP2S1 AP3M2 APBB2 APC2 APEX1 APH1A APLP1 APLP2 APMAP APOD APOE APOL2 APOO APTX ARB2A ARF1 ARF4 ARF5 ARFGAP1 ARFGAP2 ARFRP1 ARG2 ARGLU1 ARHGEF1 ARHGEF17 ARHGEF4 ARHGEF9 ARIH1 ARL1 ARL16 ARL17B ARL2BP ARL4A ARL4D ARL5A ARL6IP4 ARL6IP5 ARL6IP6 ARL8A ARLN ARMC8 ARMCX2 ARMCX3 ARPC1A ARPC3 ARPP19 ARRB2 ARSB ARV1 ASAH1 ASB3 ASB6 ASB8 ASCC2 ASCC3 ASNS ASNSD1 ATAD1 ATF2 ATF6B ATG13 ATG14 ATG16L2 ATOX1 ATP13A1 ATP13A2 ATP1A1 ATP1A2 ATP1A3 ATP1B1 ATP1B3 ATP5F1A ATP5F1B ATP5F1C ATP5F1D ATP5F1E ATP5IF1 ATP5MC1 ATP5MC2 ATP5MC3 ATP5MG ATP5MJ ATP5MK ATP5PB ATP5PD ATP5PF ATP6AP1 ATP6AP2 ATP6V0B ATP6V0D1 ATP6V0E1 ATP6V0E2 ATP6V1D ATP6V1E1 ATP6V1F ATP6V1G1 ATP7B ATP8B1 ATRAID ATRNL1 ATXN10 ATXN7 AURKAIP1 AVEN AVPI1 B2M B3GAT2 B3GAT3 B3GLCT B4GALNT4 B4GAT1 BABAM2 BAD BAG4 BAHD1 BAIAP2L1 BAIAP2L2 BANF1 BANK1 BASP1 BAZ1A BBIP1 BBLN BCAN BCAP31 BCAS2 BCL2L14 BEAN1 BET1 BEX1 BEX2 BEX3 BEX4 BEX5 BFAR BHLHE41 BICD2 BLMH BLOC1S2 BLVRA BNIP3 BNIP3L BOD1 BOD1L1 BOLA3 BPNT2 BPTF BRD4 BRD9 BRINP3 BRIX1 BRK1 BRSK2 BTBD8 BTF3 BTG1 BTN2A1 BUB3 BUD23 BUD31 BZW1 BZW2 C11orf58 C12orf57 C12orf76 C15orf61 C16orf95 C19orf53 C1QBP C1S C1orf122 C1orf198 C1orf35 C1orf50 C1orf52 C3orf38 C6orf136 C8orf34 CA1 CA10 CABP1 CACNA1A CACNA2D3 CACNB2 CACYBP CADM2 CADM4 CADPS CALM1 CALM3 CALR CAMK1 CAMK1G CAMSAP2 CAMTA1 CAND1 CAPN1 CARD19 CARF CARMIL1 CASKIN1 CBR1 CCDC106 CCDC107 CCDC127 CCDC159 CCDC18 CCDC191 CCDC39 CCDC59 CCDC62 CCDC66 CCDC85B CCDC88A CCDC90B CCK CCNB1IP1 CCNC CCNDBP1 CCNG1 CCNH CCNI CCNK CCNL1 CCNT1 CCNT2 CCP110 CCPG1 CCSER1 CCT2 CCT3 CCT4 CCT5 CCT7 CD163L1 CD164 CD200 CD2AP CD2BP2 CD46 CD59 CD63 CD81 CD9 CDC23 CDC34 CDC37 CDC42BPA CDC42SE1 CDH11 CDH19 CDH2 CDH20 CDIN1 CDIP1 CDIPT CDKL2 CDKN1B CDKN2D CDO1 CEACAM19 CELF5 CEND1 CENPV CEP290 CEP57 CEP57L1 CEP76 CEP78 CERS4 CETN2 CFAP20 CFAP36 CFAP61 CFAP69 CFL1 CFTR CGGBP1 CGRRF1 CHCHD10 CHCHD2 CHCHD3 CHD7 CHGB CHLSN CHMP2A CHMP5 CHMP7 CHODL CHORDC1 CHST12 CIAO1 CIAO2B CIBAR1 CKAP2 CKB CKMT1B CLDND1 CLIP2 CLIP3 CLK2 CLMP CLN8 CLPP CLPTM1 CLSTN1 CLTB CLU CMC2 CMTM4 CNBP CNGB1 CNIH1 CNKSR3 CNOT3 CNOT6 CNOT7 CNOT9 CNP CNPY3 CNR1 CNRIP1 CNTN5 CNTNAP5 COA1 COA3 COA6 COCH COIL COL11A1 COL16A1 COL27A1 COMMD10 COMMD2 COMMD4 COMMD7 COMT COPB2 COPE COPS6 COPS7A COPS7B COPS8 COPS9 COPZ1 COQ7 COQ9 CORO1A COTL1 COX11 COX20 COX4I1 COX5A COX5B COX6B1 COX6C COX7A2 COX7B COX7C COXFA4 CPNE3 CPNE4 CPNE8 CPNE9 CRBN CREBL2 CREG1 CRELD1 CRELD2 CRKL CRLF1 CRLF3 CRNKL1 CRTC3 CSAD CSMD1 CSMD2 CSMD3 CSPG5 CST3 CSTB CSTF3 CSTPP1 CTDSP2 CTNNA2 CTNNA3 CTNNBL1 CTNND2 CTSB CTSF CTSL CUEDC2 CUL5 CUTA CUTC CWC15 CXADR CXorf38 CYB561 CYB561D1 CYB5A CYB5D2 CYB5R1 CYB5R3 CYC1 CYCS CYSTM1 DAAM1 DAD1 DAGLB DAPK1 DBI DCAKD DCC DCLRE1C DCTN3 DCUN1D2 DCXR DDIT3 DDIT4 DDOST DDR1 DDRGK1 DDT DDX18 DDX21 DDX24 DDX42 DDX49 DDX5 DEGS1 DENND10 DENND1B DENND4B DESI1 DEXI DGCR6L DGKE DGUOK DHFR DHPS DHRS4L2 DHRS7 DHX29 DIPK1A DKK3 DLG1 DLG2 DLG3 DLGAP1 DLL1 DMAC1 DMAC2 DMD DMTF1 DNAH11 DNAH7 DNAH9 DNAI4 DNAJA2 DNAJA3 DNAJB1 DNAJB11 DNAJB6 DNAJB9 DNAJC12 DNAJC17 DNAJC19 DNAJC2 DNAJC30 DNAJC6 DNER DNM3 DNPH1 DNTTIP1 DOCK1 DOCK2 DOCK3 DOCK4 DOK6 DPCD DPF1 DPF2 DPM3 DPP6 DPP7 DPY30 DPYSL3 DPYSL4 DRAM2 DRAP1 DRC2 DRC9 DSCAM DST DSTN DTNBP1 DTX3 DUOX1 DUSP22 DUSP26 DUSP7 DUT DVL2 DYNC1I2 DYNC1LI1 DYNLL1 DYNLRB1 DYNLT1 DZANK1 EBP ECH1 ECHS1 ECI2 EDF1 EEA1 EEF1A1 EEF2 EEFSEC EEPD1 EFHC1 EGLN1 EHBP1 EI24 EID1 EID2B EIF1 EIF1AX EIF1B EIF2S1 EIF2S2 EIF2S3 EIF3F EIF3H EIF3I EIF3K EIF3L EIF4A1 EIF4A2 EIF4E3 EIF4ENIF1 EIF4G2 EIF5 EIPR1 ELF2 ELMOD3 ELOB ELOC ELOF1 EMC10 EMC2 EMC3 EMC4 EMC6 EMC7 EMC8 EMSY ENC1 ENDOD1 ENDOV ENHO ENO1 ENOPH1 ENOSF1 ENOX2 ENPP5 ENTPD3 ENY2 EPB42 EPC1 EPHB1 ERAP1 ERBB3 ERBB4 ERCC6 ERG28 ERGIC1 ERGIC3 ERH ERI2 ERLEC1 ERP29 ESD ETFA ETFB ETFRF1 EXOG EXTL3 FAAH FABP5 FAHD1 FAIM2 FAM124A FAM13C FAM153A FAM171A2 FAM174A FAM174C FAM178B FAM193A FAM227B FAM229B FAM241B FAM32A FAM3C FAM76B FAM91A1 FANCC FARSA FASTKD4 FAU FBXL13 FBXL17 FBXL4 FBXO11 FBXO2 FBXO42 FBXO44 FBXW5 FCHSD2 FDPS FERRY3 FEZ1 FEZ2 FGF12 FGF14 FHIT FHL1 FIBP FIG4 FILIP1L FIS1 FKBP15 FKBP2 FLOT1 FLOT2 FLRT2 FN1 FOCAD FOXG1 FOXO1 FPGS FRMD4A FSTL5 FTCD FTH1 FTL FTO FUNDC1 FUNDC2 FUS FXN FYN FYRD1 FZR1 GABARAPL2 GABRA1 GABRA2 GABRA4 GABRA6 GADD45GIP1 GALE GALNT13 GALNT9 GAMT GAPDH GARRE1 GATAD1 GATD1 GATM GBA2 GCAT GCFC2 GCSH GDE1 GET1 GET3 GFOD2 GGACT GGT7 GHITM GINM1 GLB1 GLCE GLI4 GLRX3 GLT8D1 GLUD1 GLUL GMPR2 GNAI2 GNB1 GNB4 GNG3 GNL3 GOLGA1 GOLT1B GON4L GOT1 GOT2 GPAA1 GPATCH11 GPC5 GPM6B GPN2 GPR137 GPR155 GPR37 GPR75-ASB3 GPX1 GPX4 GRAMD1A GRAMD1C GREB1L GREM2 GRHPR GRIA4 GRID2 GRIK1 GRIK2 GRIN2B GRIN3A GRINA GRIP1 GRM1 GRM3 GRSF1 GSS GSTCD GSTK1 GSTM3 GSTO1 GSTP1 GTF2F1 GTF2H3 GTF2H5 GTF2I GTF3A GTF3C6 GUK1 GXYLT2 GYG1 H2AX H2AZ1 H3-3B HACD2 HACD3 HADHB HAGH HAX1 HDAC2 HDAC3 HDAC4 HDAC8 HDAC9 HDDC2 HDHD5 HEATR3 HEBP1 HEPACAM HEPN1 HERPUD1 HEY1 HFM1 HHIP HIF1AN HIF3A HINFP HINT1 HINT3 HIP1 HLA-A HLA-C HMGA1 HMGB1 HMGCR HMGN2 HMGN3 HMGXB4 HMOX2 HNRNPA0 HNRNPA1 HNRNPD HNRNPDL HNRNPF HNRNPH3 HNRNPK HOOK2 HPCA HPS4 HS2ST1 HS6ST1 HS6ST2 HS6ST3 HSBP1 HSD17B11 HSF1 HSF4 HSP90AA1 HSP90AB1 HSP90B1 HSPA1A HSPA1B HSPA2 HSPA5 HSPA8 HSPA9 HSPB1 HSPBP1 HSPD1 HTRA1 HYCC1 HYDIN HYOU1 IARS2 ICMT IDH1 IDH2 IDH3B IDH3G IDS IFI6 IFIT1 IFIT3 IFITM10 IFNGR2 IFRD1 IFT122 IFT20 IFT25 IGFBP5 IGIP IGSF10 IGSF21 IGSF8 IL1RAPL1 IL34 IL6ST ILF2 ILF3 ILK IMP3 IMP4 INAFM1 ING4 INPP1 INPP4A INTS12 INTS8 IP6K2 IQCE IQSEC1 IRAK2 IRF2BP2 IRF3 ISCU ISOC2 IST1 ITGA9 ITGAE ITM2B ITM2C ITPKA JAK1 JAM3 JMJD1C JMY JTB JUN JUND KARS1 KAT2B KAT5 KAZN KCMF1 KCNC2 KCND2 KCNIP4 KCNJ10 KCNK12 KCNMA1 KCNQ1 KCTD8 KDELR1 KDM6B KDSR KGD4 KHDC4 KHDRBS3 KHSRP KIAA0319L KIAA1217 KIAA1549 KIAA1586 KIF1B KIF26B KIF3C KIFBP KIN KIRREL3 KLF12 KLHDC2 KLHDC3 KLHDC9 KLHL12 KLHL21 KLRD1 KMT2C KPNA2 KRABD4 KRAS KRT10 L1CAM LAMB1 LAMP2 LAMTOR1 LAMTOR2 LAMTOR4 LAMTOR5 LAPTM4A LDHA LDHB LDOC1 LEPROTL1 LGALS1 LHFPL3 LHX2 LIG4 LIMCH1 LIN52 LINGO1 LMAN1 LMBRD2 LMO4 LPIN2 LRATD1 LRCH2 LRP1B LRPAP1 LRRC23 LRRC3B LRRC4C LRRC58 LRRC7 LRRIQ1 LRRK2 LRRTM2 LRRTM4 LRTM1 LSAMP LSM1 LSM10 LSM2 LSM3 LSM4 LSM5 LSM7 LTAP1 LTN1 LTO1 LUC7L LUC7L3 LUZP2 LY6E LY6H LYPLA1 LYRM1 LZIC MACF1 MAD1L1 MADD MAF1 MAGED2 MAGEF1 MAGEH1 MAGI2 MAK MAMDC2 MAML1 MAML2 MAN1A1 MAN2A2 MANBAL MANF MAP1LC3A MAP1LC3B MAP1S MAP2K1 MAP2K7 MAP3K19 MAPDA MAPK10 MARCKS MARCKSL1 MARK2 MAT2A MAT2B MBD4 MBD5 MBTPS1 MCC MCF2L2 MCFD2 MCMBP MCRIP1 MCRS1 MDGA2 MDH1 MDH2 MEA1 MEAF6 MED10 MED16 MED19 MED27 METTL15 METTL22 METTL26 MFAP3 MGAT1 MGLL MGRN1 MGST1 MGST3 MICAL2 MICOS13 MIDN MIEF1 MLEC MLF2 MLIP MLLT11 MLLT3 MLXIP MMP16 MMP24 MMS19 MOB2 MORF4L1 MORF4L2 MOXD1 MPC1 MPC2 MPDU1 MPG MPHOSPH10 MPHOSPH8 MPP1 MPP2 MPZL1 MRFAP1 MRPL10 MRPL13 MRPL15 MRPL16 MRPL18 MRPL19 MRPL20 MRPL27 MRPL32 MRPL33 MRPL34 MRPL36 MRPL39 MRPL40 MRPL43 MRPL47 MRPL50 MRPL51 MRPL55 MRPL57 MRPS11 MRPS14 MRPS15 MRPS16 MRPS18A MRPS18B MRPS18C MRPS21 MRPS23 MRPS25 MRPS26 MRPS27 MRPS30 MRPS31 MRPS33 MRPS34 MRPS5 MRPS6 MRPS7 MRRF MRS2 MRTO4 MSRA MSRB2 MT2A MT3 MTA1 MTCH1 MTDH MTHFD1 MTIF3 MTPN MTRES1 MTREX MTRF1L MX1 MXD4 MXI1 MXRA7 MYADM MYBBP1A MYDGF MYL12B MYL6 MYL6B MYO9A MZT1 MZT2A MZT2B N4BP2L2 NAA30 NAA38 NAALADL2 NABP2 NACA NACA2 NALF1 NAP1L3 NAP1L5 NAPA NAPG NARF NARS1 NAT9 NAV1 NAXD NAXE NBAS NBPF1 NCALD NCAM2 NCAPD3 NCBP2AS2 NCOA4 NDFIP1 NDFIP2 NDN NDRG2 NDRG4 NDUFA1 NDUFA10 NDUFA12 NDUFA2 NDUFA3 NDUFA5 NDUFA6 NDUFA8 NDUFAF4 NDUFB10 NDUFB11 NDUFB2 NDUFB3 NDUFB4 NDUFB5 NDUFB6 NDUFB7 NDUFB9 NDUFS2 NDUFS3 NDUFS5 NDUFS6 NDUFS7 NDUFS8 NDUFV1 NDUFV2 NEBL NECAB1 NECAP1 NEDD4L NEFM NEGR1 NEK10 NELFCD NENF NEU1 NEURL1 NFIA NFKBIA NFKBIZ NGB NGDN NHLRC2 NHLRC3 NHP2 NICOL1 NIF3L1 NIPSNAP3B NIT1 NKAIN3 NKAPD1 NKIRAS1 NLGN1 NLGN4X NLK NLRP1 NME3 NME4 NMNAT2 NMRAL1 NMRK1 NNAT NOC2L NOL11 NOL7 NOP10 NOP56 NOPCHAP1 NOS1AP NPAS3 NPC1 NPEPPS NPL NPM1 NPRL2 NPTN NPTX2 NR1D2 NR2C1 NR2F6 NRCAM NRDC NRG3 NRGN NRSN1 NRSN2 NRXN1 NSFL1C NSG2 NSL1 NSMF NT5C3B NTM NTRK2 NTRK3 NUBP1 NUBP2 NUCB1 NUCB2 NUDCD2 NUDT11 NUDT9 NUMB NUP107 NUP160 NUP42 NUTF2 OBSL1 OCIAD1 OCIAD2 OLFM1 OMG OOEP OPCML ORC5 ORMDL1 OS9 OSBPL1A OSGEP OST4 OTUD7A P2RX7 P2RY14 P4HB PA2G4 PAFAH1B3 PAIP1 PAIP2 PAK1IP1 PAMR1 PAN3 PANK3 PAPOLA PAPSS1 PAQR3 PARD3 PARD6A PARK7 PARP1 PBRM1 PCBD1 PCBP1 PCDH15 PCDH17 PCDH7 PCDH9 PCM1 PCMT1 PCSK1N PCSK7 PCYOX1 PDAP1 PDCD11 PDCD2 PDCD5 PDE1A PDE4B PDE5A PDE6B PDE7B PDGFRB PDHB PDHX PDIA2 PDIA3 PDIA6 PDK1 PDK2 PDK3 PDK4 PDLIM5 PDP1 PDP2 PDXDC1 PDZD2 PEBP1 PEF1 PEPD PEX14 PEX16 PEX5 PFDN2 PFDN4 PFDN5 PFDN6 PFKM PFN1 PGAM1 PGAP2 PGAP4 PGGT1B PGK1 PGLS PGM1 PGM2L1 PGRMC1 PHAF1 PHB1 PHB2 PHC2 PHF1 PHLDA1 PHLDA3 PHLPP1 PHYHIPL PHYKPL PIAS1 PIGC PIGN PIGT PIK3CB PIM3 PIN1 PIP4K2C PIP4P2 PIR PISD PITHD1 PKD2 PKM PKNOX1 PLAAT3 PLCB1 PLD3 PLEKHB1 PLEKHB2 PLEKHJ1 PLLP PLOD3 PLPP1 PLPPR2 PLXNB2 PMM1 PNKD PNMA1 PNPLA7 PNPT1 PNRC1 PODXL2 POFUT1 POGK POGZ POLE2 POLR2C POLR2E POLR2F POLR2I POLR2J POLR2K POLR2L POLR3E POLR3K POMP PON2 POP7 POR POU6F1 POU6F2 PPA1 PPDPF PPIA PPIB PPIH PPIL4 PPM1G PPM1L PPP1CA PPP1CC PPP1R11 PPP1R12B PPP1R15A PPP1R16A PPP1R2 PPP2R2B PPP2R3A PPP2R3C PPP4C PPP6R3 PPT1 PPTC7 PPWD1 PRADC1 PRAF2 PRCP PRDX1 PRDX5 PRDX6 PRELID1 PRELID2 PRKAA1 PRKACA PRKACB PRKAG2 PRKCA PRKCI PRKD1 PRMT1 PRMT3 PRPF19 PRPF38A PRPS1 PRR3 PRR36 PRR5L PRR7 PRRT1 PRXL2A PSAP PSAT1 PSMA7 PSMB1 PSMB2 PSMB3 PSMB5 PSMB6 PSMC1 PSMC3 PSMC4 PSMC5 PSMD10 PSMD7 PSMD8 PSMG3 PSRC1 PTCH2 PTCHD1 PTGDS PTGES2 PTGR1 PTMA PTMS PTN PTPN1 PTPN13 PTPRB PTPRF PTPRJ PTPRM PTTG1IP PUF60 PUS10 PUS7 PUS7L PWP1 PWWP2A PYURF QDPR QKI QSOX2 RAB11A RAB11B RAB18 RAB1B RAB33A RAB3A RAB40B RAB5IF RAB9A RABAC1 RAC1 RACK1 RAD21 RAD23A RALGAPA1 RALYL RAMP1 RAN RANBP1 RANBP10 RANBP6 RAPGEFL1 RAPH1 RARRES1 RASGEF1B RBBP4 RBBP7 RBIS RBL2 RBM23 RBM26 RBM28 RBM42 RBM4B RBM5 RBMS1 RBMX2 RCBTB1 RCHY1 RCL1 RCN2 RCOR3 RDH14 REDIC1 REEP5 RELN REX1BD REXO2 RFK RFTN1 RGCC RGS6 RHBDD2 RHBDL2 RHEB RHOA RIC3 RIDA RIMS2 RIOK3 RIPK1 RMDN3 RMP64 RNASEH2C RNF111 RNF114 RNF13 RNF139 RNF141 RNF144A RNF157 RNF167 RNF213 RNF24 RNF5 RNF7 RNFT1 RNH1 RNMT RO60 ROCK2 ROGDI RORA RPAIN RPE RPF1 RPIA RPL10 RPL10A RPL11 RPL13 RPL13A RPL14 RPL15 RPL18 RPL18A RPL19 RPL21 RPL22 RPL23 RPL23A RPL24 RPL27 RPL27A RPL28 RPL29 RPL3 RPL30 RPL31 RPL32 RPL34 RPL35A RPL36AL RPL37 RPL37A RPL38 RPL4 RPL41 RPL5 RPL6 RPL7 RPL7A RPL8 RPLP0 RPLP1 RPLP2 RPP30 RPS11 RPS12 RPS13 RPS14 RPS15 RPS15A RPS16 RPS17 RPS18 RPS19 RPS19BP1 RPS2 RPS20 RPS23 RPS24 RPS25 RPS26 RPS27 RPS27A RPS27L RPS28 RPS3 RPS3A RPS4X RPS5 RPS6 RPS7 RPS8 RPS9 RPSA RPUSD3 RRAGA RRAGB RRM2B RRP36 RSBN1L RSL24D1 RSRC2 RSRP1 RTL8A RTL8C RTN1 RTN3 RTN4 RTRAF RUVBL1 RXYLT1 RYR3 S100B SAC3D1 SANBR SAP18 SARAF SAT1 SAT2 SAV1 SBDS SCAF11 SCAMP1 SCAMP3 SCAND1 SCAPER SCCPDH SCD5 SCFD2 SCG2 SCG3 SCG5 SCIMP SCMH1 SCN1B SCN2B SCN3A SCNM1 SCOC SCPEP1 SCRG1 SCRN2 SCYL1 SDF2 SDF4 SDHB SEC11C SEC24A SEC31A SEC61B SEC61G SEC62 SECISBP2 SELENOK SELENOM SELENOS SELENOT SELENOW SEMA3E SEMA5B SERBP1 SERF2 SERHL2 SERINC3 SERP1 SERPINB6 SERPINE2 SERPING1 SET SETD5 SETDB1 SEZ6L SF1 SF3B5 SF3B6 SFSWAP SFT2D1 SFXN3 SFXN4 SGCB SGCE SGIP1 SGK1 SH2D3C SH3BGRL2 SH3BGRL3 SH3D19 SH3GL1 SH3KBP1 SHARPIN SHFL SHISA4 SHISA5 SHROOM3 SIAH2 SIRT3 SIRT7 SKIC8 SKP1 SLBP SLC12A8 SLC15A4 SLC16A1 SLC1A3 SLC20A1 SLC22A17 SLC22A23 SLC25A11 SLC25A27 SLC25A3 SLC25A33 SLC25A37 SLC25A4 SLC25A44 SLC25A5 SLC25A6 SLC26A3 SLC2A6 SLC30A5 SLC35A5 SLC35B1 SLC35D4 SLC35F3 SLC35F4 SLC36A4 SLC39A11 SLC39A6 SLC3A2 SLC44A1 SLC44A5 SLC46A3 SLC47A1 SLC48A1 SLC68A1 SLC75A1 SLC8A1 SLC8B1 SLC9A5 SLC9A6 SLC9A9 SLIRP SLITRK1 SLITRK4 SMAD1 SMC3 SMC5 SMDT1 SMIM10L1 SMIM12 SMIM29 SMOC1 SMPD1 SMPD4 SMYD3 SMYD4 SNAP91 SNCG SNN SNPH SNRNP25 SNRNP35 SNRPA SNRPA1 SNRPB2 SNRPC SNRPD2 SNRPE SNRPF SNRPG SNTG1 SNTG2 SNU13 SNUPN SNX10 SNX12 SNX19 SNX2 SNX29 SNX3 SNX5 SOBP SOCS7 SOD1 SOS1 SOX10 SOX15 SOX2 SOX8 SPAG16 SPAG7 SPARCL1 SPATA6L SPCS1 SPCS2 SPCS3 SPDYA SPDYE1 SPDYE16 SPDYE2 SPDYE3 SPDYE5 SPG21 SPNS1 SPNS2 SPOCK1 SPOCK3 SPRYD3 SPSB3 SPTBN2 SQSTM1 SRD5A1 SREK1 SRFBP1 SRI SRP14 SRP9 SRPK1 SRPRB SRRM2 SRSF10 SRSF2 SRSF3 SRSF5 SRSF7 SRSF8 SS18L2 SSB SSBP1 SSNA1 SSR2 SSR3 SSR4 SSU72 ST13 ST3GAL5 ST6GALNAC6 ST8SIA1 ST8SIA5 STARD3NL STAT3 STEAP1B STEAP2 STK11 STMN1 STMN3 STOML2 STRADB STRAP STX12 STXBP5L SUB1 SULF2 SUMF1 SUMO1 SUPT4H1 SUPT7L SUSD6 SUZ12 SV2B SVBP SVIL SYCP2 SYMPK SYN3 SYNC SYNE1 SYT17 SYT3 SYTL2 TAB1 TAF13 TAF7 TAFA1 TALDO1 TASOR TBC1D19 TBC1D20 TBC1D23 TBC1D9B TBCA TBCB TBCC TBP TCEA1 TCEAL1 TCEAL2 TCEAL3 TCEAL4 TCEAL5 TCEAL7 TCEAL8 TCEAL9 TCF12 TCF4 TCP1 TDRD7 TDRP TECR TEFM TENM2 TENM3 TEX264 TFB1M TGFB1 THAP7 THBS4 THSD7A THUMPD1 THY1 TIAM1 TIGAR TIMM13 TIMM17A TIMM17B TIMM21 TIMM22 TIMM50 TIMM8B TIMMDC1 TIMP3 TIPIN TJAP1 TM2D1 TM2D2 TM2D3 TM6SF1 TM7SF2 TM9SF2 TM9SF3 TMA7 TMBIM6 TMED2 TMED3 TMED4 TMED5 TMED9 TMEM11 TMEM126A TMEM126B TMEM128 TMEM131L TMEM132C TMEM134 TMEM147 TMEM14A TMEM14C TMEM160 TMEM175 TMEM179B TMEM184C TMEM185A TMEM196 TMEM208 TMEM222 TMEM223 TMEM248 TMEM254 TMEM258 TMEM263 TMEM33 TMEM35A TMEM41A TMEM50A TMEM59 TMEM59L TMEM60 TMEM9 TMEM9B TMOD3 TMSB10 TMSB4X TMT1A TMTC4 TMUB2 TNK2 TNPO3 TNR TNRC18 TNRC6C TOM1L1 TOMM20 TOMM40 TOMM7 TOR1AIP1 TOR1AIP2 TOX4 TPCN1 TPI1 TPRA1 TPT1 TRAM1 TRAPPC1 TRAPPC2 TRAPPC2L TRAPPC4 TRIM13 TRIM16 TRIM24 TRIM44 TRIM9 TRIP4 TRIR TRMT10B TRMT10C TRMT112 TRMT13 TRMU TRO TSC22D1 TSC22D3 TSC22D4 TSEN54 TSFM TSN TSNARE1 TSPAN13 TSPAN17 TSPAN3 TSPAN7 TSPOAP1 TSPYL2 TSTD2 TTC1 TTC19 TTC21A TTC3 TTC6 TTC7B TTC8 TTC9B TTC9C TTLL12 TTN TTYH1 TUBA1A TUBA1B TUBB TUBB2A TUBB2B TUBB4B TUBG1 TUBG2 TUFM TWSG1 TXN2 TXNDC12 TXNDC16 TXNDC9 TXNL1 TXNRD1 TYRO3 UBA52 UBA6 UBB UBC UBE2E3 UBE2J1 UBE2R2 UBFD1 UBL5 UBL7 UBN2 UBQLN2 UBXN1 UBXN2A UBXN4 UCHL1 UFC1 UGGT2 UMPS UNC13B UNK UPF3B UQCC2 UQCC6 UQCR10 UQCRB UQCRC1 UQCRC2 UQCRFS1 UQCRH UQCRQ URGCP URM1 UROS USB1 USE1 USP1 USP15 USP25 USP28 USP39 USP47 USP54 UTRN UXS1 VAPA VASH1 VCAN VCF1 VCP VDAC1 VDAC2 VDAC3 VIPAS39 VMA22 VPS28 VPS29 VPS51 VRK1 VSNL1 VSTM4 VTI1A VXN WASHC1 WASHC4 WBP11 WBP2 WBP4 WDR12 WDR18 WDR20 WDR26 WDR27 WDR3 WDR37 WDR45 WDR5 WDSUB1 WIPF1 WSCD1 XBP1 XKR4 XPNPEP3 XPO4 XPO5 XRCC5 XRCC6 XRN1 XTBD1 YARS2 YBX1 YIPF2 YIPF3 YIPF6 YPEL5 YTHDF3 YWHAB YWHAH YWHAQ ZBED11 ZBTB11 ZBTB20 ZBTB38 ZCCHC14 ZCCHC24 ZDHHC14 ZDHHC16 ZDHHC20 ZDHHC22 ZDHHC24 ZFAND2A ZFAND3 ZFPM2 ZFTRAF1 ZFYVE21 ZIC1 ZMAT1 ZMAT3 ZMYND8 ZNF138 ZNF146 ZNF160 ZNF22 ZNF226 ZNF254 ZNF260 ZNF302 ZNF32 ZNF365 ZNF462 ZNF487 ZNF490 ZNF507 ZNF512 ZNF536 ZNF540 ZNF552 ZNF565 ZNF567 ZNF568 ZNF583 ZNF652 ZNF692 ZNF704 ZNF706 ZNF711 ZNF749 ZNF76 ZNF790 ZNF793 ZNF821 ZNF83 ZNF830 ZNF90 ZNHIT1 ZNHIT3 ZSCAN18 ZSCAN23 ZSWIM6
Column: Table_1.xlsx-Table_S19_AD-OPC-Unnamed_0; Table_1.xlsx-Table_S19_AD-OPC-Table_S19_The_hdWGCNA_subnetwork_of_AD_OPCs

Paper: PMC11865232 (part 2 of 3)
